Paper: PMC3893038
Gene lists read by software from the paper's tables and supplementary files (Rummagene). Names were converted to human gene symbols, whatever the organism studied; row order is not kept.

Column: v2.xml--HUGOID
Genes (236): FOXB1 ZNF227 FOXA1 ZNF660 BAZ1A BHLHE22 ZNF277 RBSN DBP ASCL1 CREB3L2 NFIL3 LHX2 NR5A2 POU2F3 LHX9 ZNF79 ZNF622 SP4 ATF2 FEZF2 NCOR1 DNAJC2 ARIH1 MEIS2 PRDM1 ATOH1 SIX1 POU3F3 RCOR1 XBP1 SPDEF PHOX2A SREBF2 IRX3 SP3 OTX2 FLI1 FEV GLI3 STAT6 NR1D1 YBX1 ATG4A CEBPB CIC HOXA11 NKX2-2 RAX PROP1 SMARCC1 NPAS3 MYF6 HES1 SMAD1 SRF GMEB2 ARID2 TFAM HNF4G EVX2 DLX5 DMRTA1 RBPJ SNAPC4 HSF1 RORB ASCL3 PBX1 ATF6 FOXC1 ZNF280D SMARCA1 SOX11 PBX2 PITX1 CDC5L HOXB5 EN2 PROX1 CAMTA1 ZFHX4 SMAD5 FOXP4 PRG4 POLE4 FOXO3 TBX20 TUT7 HOXB1 TFAP4 CRX LECT2 MNX1 FOXD3 KLF3 SF3A2 CEBPZ EEA1 NHLH1 ISL2 HNF4A KLF8 YBX3 EMX1 VAX2 ATF5 DPF2 ARID3A NR1D2 TFDP1 EHF NKX6-1 BHLHE23 ZNF423 HMG20A SOX8 RERE TCF3 HHEX DRAP1 PAX6 VSX2 DNAJC1 E2F5 ARNT2 GSC DMRT3 ZNF598 NR1H3 TCF21 INSM2 NR6A1 TBX6 E2F3 CDX4 PAX3 HOXB7 NFIC DR1 PAX1 POU4F3 TBX2 ZNF207 TEAD4 AHR SMAD4 ZIC1 SIX3 FOXF2 DMAP1 TWIST1 SMARCE1 HMGB2 LMX1B OSR2 PAX5 ZNF32 FOXG1 ZNF655 KDM5B EGR1 ONECUT2 NFE2L2 EMX2 MLX ALX3 MAX GFI1 NR2E3 SOX2 CROCC ZNF107 EDF1 BARHL1 PTF1A PAX7 MSX1 OTX1 ZNF70 DNTTIP1 NEUROD1 KLF4 NR2E1 GMEB1 CREB1 POLE3 ARID1A NACA ARX PAX2 TBX21 RCOR3 ZNF593 GRM1 KIN CHD7 PHACTR2 SNAI2 MYNN SMAD9 NKX2-3 ZNF503 KCMF1 NFYB ETV2 CREB5 NKX2-1 EBF1 MEF2A ZMAT2 BDP1 ERG PRDM16 NEFH ZNF404 VPS72 ZNF142 GATA2 SLC35H1 NR2F1 ZBED4 CEBPG SSRP1 ELF1 ELK3 ZNF25 PRDM14 GATA1 MTA3 LHX1 TFAP2E VDR NKX2-5 NR4A2 SOX21
